Source: Rummagene, which extracts columns of genes from supplementary tables. Genes are given as human symbols even where the study used another organism, and not in the table's order.

Genes (418): ABCA12, ACTG1, ACYP2, ADA2, ADAM20, ADGB, ADH1A, AFP, AGAP1, AGER, AHNAK2, AIF1L, AIFM3, ALMS1, ALX1, AMIGO3, AMT, ANKRD29, ANXA1, ANXA3, AOC3, APEH, ARHGAP1, ARHGAP8, ARIH2, ARMC3, ASB3, ATP8B1, ATRIP, BDNF, BMPER, BPIFC, BSN, C10orf105, C11orf87, C12orf75, C1orf53, C1orf94, C3orf18, C3orf62, C9, CABCOCO1, CACNA2D2, CACNG5, CADM1, CALCB, CALML3, CAMKV, CAMP, CASP5, CCDC51, CCDC71, CCN2, CCNO, CDC25A, CDC42, CDCP2, CDHR4, CDKN2B, CDRT4, CECR2, CELSR3, CFC1, CFC1B, CHAC2, CHRNA2, CHST2, CIAO3, CIMIP7, CISH, CLRN1, CMKLR2, CNFN, CNN1, CNOT7, CNPY3, CNTN5, COL22A1, COL4A4, COL7A1, COLGALT2, CPNE4, CPVL, CRPPA, CRYZ, CSDC2, CSF2, CSPG5, CTF1, CTSA, CTSF, CTSZ, CUZD1, CXCL2, CYB561D2, DAG1, DALRD3, DBX1, DCAF1, DEFB1, DGKG, DHH, DHX30, DIO3, DMKN, DNAJB13, DNAJC27, DOCK3, DUOX1, ECHDC3, ELP6, EPS8, ERBB3, ERLEC1, ETV5, EVX1, EXTL3, F5, FABP12, FAM135B, FBXW12, FOS, FOXA1, FOXD4, FOXP1, FRAS1, GAL3ST1, GATA6, GBA1, GDF6, GIPC3, GJB5, GLIPR1, GMPPB, GNAI2, GNAT1, GPR149, GPR75, GPR75-ASB3, GPX1, GPX7, GRIK1, GSC2, H2AC6, H4C8, HABP2, HBEGF, HCLS1, HEMK1, HES5, HFE, HHIP, HLA-DQB1, HLA-DQB2, HLA-F, HOMEZ, HP, HPS3, HRH2, HS3ST2, HTR6, HYAL1, HYAL2, HYAL3, IAH1, IFIT3, IFRD2, IGSF10, IHO1, IKZF4, IL17RA, IL1RAP, IL7R, IMPDH2, IMPG2, INIP, INKA1, IP6K1, IP6K2, IRAG1, IRF8, ITGB3, ITK, KCNK12, KCNK15, KCNS2, KCTD21, KIAA1671, KLF7, KLHDC8B, KLKB1, KLRG2, KRT19, KRT32, LAMB2, LCTL, LEKR1, LILRA1, LMCD1, LPAR3, LPCAT2, LRRC66, LRRC8C, LSMEM2, LURAP1L, LY86, MANF, MAP1LC3A, MAP4, MAPK15, MAPKAPK3, MARCHF2, MESP2, MGMT, MOCOS, MON1A, MPIG6B, MPZ, MRPL23, MS4A8, MST1, MST1R, MT1G, MUSK, MYO3A, NAIP, NAP1L5, NCEH1, NCKIPSD, NDUFAF3, NEFH, NETO1, NEU2, NEUROG1, NICN1, NIPAL2, NME6, NNAT, NPPA, NPPB, NPRL2, NR3C2, NTS, NUPR2, NWD1, OMG, OR2W3, OSTF1, OTP, OXCT1, P4HTM, PA2G4, PAIP1, PAPPA, PAX5, PAX8, PCDHA11, PCDHGB1, PCDHGB7, PCDHGC3, PCSK6, PDGFB, PFKFB4, PGPEP1L, PI16, PIRT, PLB1, PLCH1, PLCZ1, PLEK, PLK2, PLPP2, PLXNB1, PMEPA1, PMFBP1, PNMA3, PNPO, POFUT2, POPDC1, POU3F1, PPP3CA, PRELP, PRKAR2A, PROKR1, PRRX2, PRSS16, PSMA5, PSME4, PTBP2, PTX3, QRICH1, RAB20, RAB32, RALA, RAMP1, RASGRF2, RASSF1, RBM15B, RBM5, RBM6, RBP4, RCAN1, REM1, RGCC, RGS5, RHBDL3, RHOA, RIPOR3, RNF123, RNF144A, RNF212, ROR1, RPE65, RPL41, RPS26, RRAD, RXFP2, S100B, SALL3, SCAP, SCGB1A1, SCRG1, SDSL, SEC14L5, SEMA3B, SEMA3F, SEMA4C, SERPINF2, SH3D19, SHE, SHISA5, SLA, SLC17A6, SLC22A14, SLC22A2, SLC25A20, SLC26A6, SLC32A1, SLC34A2, SLC38A3, SLC6A5, SLC7A8, SLFN5, SLITRK2, SMARCC1, SMCO3, SNAI3, SPAG11B, SPATA13, SPATA21, SPINK8, SPMIP8, SPP1, SPRY4, ST14, STPG4, STYK1, SYNM, SYT10, TAC1, TACR1, TACR2, TAS2R3, TCTA, TDRD10, TEK, TFF3, TGFA, THBS1, THNSL2, THRSP, TMA7, TMED3, TMEM115, TMEM132B, TMEM132C, TMEM215, TMEM244, TMEM37, TMEM89, TMPRSS15, TNFRSF10A, TNFRSF11B, TPBG, TPK1, TRAIP, TREX1, TRIM58, TRPV5, TSHR, TTPA, TUSC2, TYW3, UAP1L1, UBA7, UCN2, UNC5B, UQCRC1, USP19, USP3, USP4, UTP23, VCAN, VGF, VSTM1, WDR6, WT1, XKRX, YPEL4, ZC3H10, ZC3HAV1L, ZMYND10, ZNF441, ZNF589, ZNF596, ZNF716, ZNF728, ZNF835
Column: 41598_2020_67692_MOESM7_ESM.csv--gene_symbol
Caption: anorexia nervosa (16,992 cases and 55,525 controls) identified 8 genome-wide significant loci24. Supplemental Table **7**  Supplementary Table 7

Genes (14): AFP, ANXA3, CTSZ, GLIPR1, HCLS1, HLA-DQB1, IL7R, IRF8, NAIP, PDGFB, PLEK, RAB20, RRAD, SPATA13
Column: 41598_2020_67692_MOESM8_ESM.csv--Ensembl_ID; 41598_2020_67692_MOESM8_ESM.csv--Symbol
Caption: significant cell-type marker enrichment after correction for the number of cell-types tested. Specifically, between **8**  Supplementary Table 8

Genes (15): AFP, ANXA3, CTSZ, GLIPR1, HCLS1, HLA-DQB1, IL7R, IRF8, LY86, NAIP, PDGFB, PLEK, RAB20, RRAD, SPATA13
Column: 41598_2020_67692_MOESM8_ESM.csv--BaseSymbol
Caption: significant cell-type marker enrichment after correction for the number of cell-types tested. Specifically, between **8**  Supplementary Table 8

Paper: PMC7351758
